Paper: PMC5470989 (part 6 of 11)
Gene lists read by software from the paper's tables and supplementary files (Rummagene). Names were converted to human gene symbols, whatever the organism studied; row order is not kept.

Column: oncotarget-08-34534-s008.xlsx-LGG-Symbol
Caption: **Supplementary Tables 10**
Genes (706): HAND2, VWF, C1orf87, INMT, DTL, PXDNL, FOXD2, PLAU, C6orf118, EZH2, CST7, LXN, VGF, ARAP3, S100A4, GNLY, PABPC4L, EN1, DUSP4, APOL1, KNL1, MKI67, VNN2, SIGLEC1, XRCC2, MMP9, F2RL2, ISG15, LAMP3, PLK4, MPZL2, CEP152, E2F8, CENPM, SERPINA3, ABCA13, MACC1, HOXC8, RBP1, ULBP2, CDCA8, MAP3K7CL, CDK1, GPR156, CXCR3, FAM111B, E2F7, HMGA2, DLGAP5, HOXD4, CEP135, ITPRIPL1, DYNLT5, HS3ST3B1, HPD, MFAP2, FANCI, SHCBP1, HLA-DQA2, HLA-DPA1, CDCA2, ATF3, SLN, TTK, RUMY4, ARHGAP11A, MOXD1, ITK, CENPE, TRIP13, CARD16, HELLS, TENT5B, ADM2, CMYA5, CABP4, MEOX2, SPRY4, RUNX1, IFI30, CIITA, DUSP5, CDT1, APOBEC3D, NDC80, KLRB1, IL2RB, GPNMB, COL5A2, LMNB1, FOXD3, WEE1, P2RY8, CD101, ANXA2, GNG12, PITX2, GATA3, MXRA5, TMEM71, BCL2A1, IDO1, IL2RG, POC1A, MCM10, PTCRA, HLA-DOA, SPC25, IBSP, PSORS1C1, SLC11A1, CD2, CD69, LOX, PKMYT1, HOXC13, HAMP, TNFSF12-TNFSF13, NR5A2, CCDC18, JAG1, KIF2C, CDK2, CENPA, IQGAP2, TFAP2B, GALNT3, CFH, RAB34, KRT75, EN2, CXCL10, NSUN7, EGR1, BGN, CDKN3, LRGUK, BRCA2, NUF2, DES, CELSR1, ECSCR, F11R, MND1, CD74, CFAP144, HOXD13, PODNL1, SGO2, CXCR6, TK1, MYBPH, CKAP2L, KDELR3, EPSTI1, COL3A1, NOX4, FABP5, CHEK1, SPATA17, OSR1, FCGR2B, BUB1, BCAT1, E2F1, CSTA, NKX2-5, SIT1, TUBA1C, TIMP1, ABCB4, ARHGAP11B, PDLIM1, ETV7, KIFC1, APOBEC3B, IRF1, TGFB1I1, SLC47A2, EXOC3L2, SPAG17, UBE2C, CLEC18B, CALHM6, BRIP1, HGF, FMOD, CCNA2, FCGR2C, FAM184B, COL6A3, PLEKHS1, SPOCD1, NIBAN1, PMFBP1, CEP55, RUNX3, VGLL2, SPC24, HLA-DQB2, SLAMF8, HOXC11, GDF15, FBXO39, PLA2G2A, AEBP1, FLNC, HOXB8, DRAXIN, FANCC, HJURP, ITGA5, HOXA7, NEIL3, COL14A1, TYMS, ST14, H3C10, ENPP1, LDLRAD2, FOXJ1, STEAP3, FCGR3A, NPNT, FNDC1, KIAA0040, VDR, HOXC9, PLAT, ECT2, CYP27B1, TGFB2, ADAMTSL4, CCNB1, VAV3, SEC61G, TFPI, MELK, CHI3L1, PLK1, CITED1, HLA-DRA, COL1A1, GINS1, CCNB2, RGS22, OR51E1, FANCB, TYMP, TIMELESS, LTF, CMKLR2, ESCO2, MYBL2, TNFRSF4, ULBP1, CENPK, SPRY1, HLA-DRB5, CD96, RAD54B, KIF18A, TCF19, ACE, ADAMDEC1, HOXA5, ADGRE2, SGO1, PLAUR, SEL1L3, HOXD11, IL1RN, THBD, CD3D, SPINK8, TRH, SERPING1, HOXA6, ABCC3, PDLIM4, HOXB5, OCIAD2, EXO1, ACTG2, HOXA3, MMP11, TEAD2, EME1, GPX8, CCR2, SERPINH1, CCDC8, GBP1, GBP5, E2F2, IGF2BP3, RCC1, SLC43A3, CHODL, HOXB2, S100A11, PKIB, BATF, ENPEP, MSR1, GTSE1, GSX2, HOXA10, MS4A6A, TP73, PLAC8, RTKN2, CHRNA9, CD48, HOXA11, LGR6, CENPF, MCAM, MSN, ITGA1, FRRS1, PYGL, NKG7, CLIC1, POSTN, SRPX2, ZAP70, CDC20, ZC3HAV1L, WDR76, CDCA3, LIF, COL6A2, OLFML2A, NRM, SIX6, TNFRSF12A, NCAPH, POLQ, PITX1, IGFBP3, CXCL9, RASEF, TFAP2A, FOSL1, FN1, GRB14, CDC25A, PLSCR1, OIP5, TCIM, RUMY1, GZMA, CHAF1B, CD93, HLA-DQA1, MMP2, NGFR, HLA-DRB1, EYA4, HOXD9, CCL5, KIF15, PIF1, CASP4, MCM2, ISL2, TES, OAS2, NKX3-2, STC1, SOCS3, AKNAD1, CLSPN, GJC1, TCAF2, GSC, DNAH11, HOXA4, HOXB13, LAMA2, HAPLN3, MYO1G, PLBD1, SCNN1B, S100A3, HLA-DPB1, ZWINT, IGF2BP2, ESPL1, FPR3, MAP1LC3C, HSPA6, SPAG5, GPR65, EMILIN2, KRT18, CTHRC1, HOXA2, IL1RAP, C5orf34, GINS2, SLAMF6, ESM1, CPVL, ANG, CHRNA1, ASB5, RUMY2, UBE2T, SECTM1, FOXD1, RAD51, RAD54L, CENPI, CBX2, OSR2, S1PR3, EPHA2, PABPC1L, G0S2, LRRC36, IL2RA, EVC2, IL6, OASL, SFRP4, TMEM255B, LAMB1, CD80, DEPDC1B, CA3, B3GNT7, CDC45, PTGFRN, SH2D2A, DPEP1, HLA-G, PLEKHA4, MNX1, TNFAIP8, C7orf57, OTOS, AOX1, LRRN4CL, FBLIM1, CTSW, IRX5, SERPINA1, H3C6, RMI2, FAM20A, HOXB4, FZD2, SUSD2, DDIAS, KIF23, PRC1, PARPBP, H2BC11, MYB, PDPN, HMMR, KIF11, ADAMTS7, VIM, JHY, PHLDA2, MCM8, MX2, TNFAIP6, GAS2L3, HOXD8, C1R, KMO, PTPN7, FANCD2, ARL4C, PLEK2, CD248, PTTG1, LY96, CCN4, KLHDC8A, PAX3, FOXM1, GPR3, PCDHB7, BUB1B, DPYD, DENND2D, STAC, KNTC1, LYZ, MTFR2, PLP2, HROB, CD3E, HOXA1, CISH, BCL2L12, COL4A1, IQGAP3, HYCC1, COL15A1, PRF1, SOD2, AQP1, DMRTA2, ORC6, TMED7-TICAM2, SERINC2, CFAP107, GBP6, GINS4, ICAM1, GPRC5A, PTPN22, STIL, TNFRSF11B, NNMT, TP53I3, ADGRE5, TMPRSS9, TGIF1, ALPK2, CHI3L2, ZNF367, SLC34A2, CLEC12A, SKA3, SHOX2, HOXC10, GADD45A, ERCC6L, GZMH, WDR62, CDCA7, GATA4, HTRA3, NKX6-1, RAD51AP1, CENPU, KIF4A, MEST, TREM1, HLA-DMA, SMC4, PBK, CAV1, BDKRB2, SIGLEC7, SOCS2, NCAPG, ADGRE1, ITGB3, FBLN7, TNNI2, AQP5, SKA1, HLA-DQB1, BIRC5, IKBIP, HOXA9, ASPM, MGP, CCR5, PRR11, ANGPT2, ETV4, SVEP1, OAS1, GEM, SPON2, NEK2, HOXD10, PTX3, MCUB, TEAD4, ANXA1, GZMK, TEX26, CDKN2C, DLK1, TRPM8, LCTL, PCLAF, CFAP45, KIF18B, ISG20, AURKA, CFI, RNASE2, NUSAP1, RAB42, CLEC5A, ADAM12, CCDC150, OSMR, GJA3, CLEC18A, TOP2A, IGFBP2, RDM1, AVIL, DSG2, CKS2, PIMREG, LAMC1, FSTL1, KYNU, IL7, HOXC5, LUM, ORC1, VASN, COL2A1, EMP3, RRM2, KIF20A, TAGLN2, LOXL1, TPX2, C1RL, MMP14, DEPDC1, CD163, ARHGEF39, STRA6, HSPG2, SDC1, CDC25C, HFE, COL5A1, HOXD3, GJD3, PCOLCE, CP, SH2D4A, CDC6, LOXL2, HOXC6, LAMC3, HOXB7, HOXB3, ACTN1, ALDH3A1, CDCA5, IL13RA2, NUAK2, EMILIN3, GPR82, RGS16, FANCA, MICB, TXLNB, TROAP, AFAP1L1, CXCL11, FCGBP, TUBB6, GBP2, PTGER4, KIF14, POLE2, TBX21, FREM2, TWIST1, SLC47A1, CENPW, SACK1D, ECM2, TBX5, PDCD1LG2, C6orf15, ITGA4, MYOF, SAA1, AURKB, TMEM154, GCOM1, NID2, CLEC18C, TM4SF1, SERPINA5, HOXC4, LSP1, GALNT5, GAS1, ELF4, TACC3, SIX1, CFAP61, COL1A2, CENPH, HASPIN, TMT1B, APOL4, FCGR2A, ASF1B, CHEK2, OTP, CLCF1, COL4A2, SERPINE1, COL8A1

Column: oncotarget-08-34534-s008.xlsx-LIHC-Symbol
Caption: **Supplementary Tables 10**
Genes (448): IGF2BP3, ASF1B, RELN, EPS8L3, HJURP, GAGE2B, KIF18A, TRNP1, RTKN2, LHX4, POLQ, INPP5J, MKI67, ZNF239, PRAME, FOXJ1, GLDN, ANKRD22, COL9A2, ATP6V0D2, CENPW, CD24, SOX9, SLC29A2, EVC2, BUB1, TACC3, KIF20A, ESCO2, ZNF714, ZIC2, BIRC5, TRIM50, EFNA5, ARHGAP11A, DIRAS1, VGF, FERMT1, MCM2, GAGE2A, PCSK1N, PAQR5, SRSF12, IQGAP3, NCAPG, SKA3, MEP1A, SALL2, TFAP2E, ISL2, ST6GALNAC5, TRIM54, CDT1, PRC1, NR0B1, GINS4, EGF, MFSD2B, PLP2, SHCBP1, CDC20, SSTR5, TESC, KCNH2, KNTC1, HMMR, PSAPL1, HS3ST4, FBLL1, ZNF695, CTSV, TRAIP, PIF1, GAGE4, ORC1, DDR1, NUSAP1, CABYR, MNX1, GNAZ, SYNC, DDN, CCNA2, SMIM45, MAGED4, PAQR4, GAGE12J, TMEM145, GRAMD1B, SPTSSB, E2F8, FOXM1, HOXD1, SLC7A10, ZNF816, CIT, OIP5, SPATC1L, UGT3A2, WIF1, ESPL1, ELAPOR1, WNK2, MAPK13, RMI2, CAPN9, GAL3ST1, SPC25, FANCB, PIMREG, HELLS, IGDCC4, C5orf63, KIF23, HAPLN1, WDR62, BLMH, HROB, DSCC1, TRIM71, CENPK, CCNI2, MESP2, TRIM59, SPHK1, LAIR2, KIF4A, CYP26B1, RAD51, CDCA2, DQX1, TRIP13, RGS20, CCNB2, TRPC1, PRR19, CLSPN, LAPTM4B, KCNF1, GPRIN1, CDC25A, HSF2BP, FATE1, CKMT1B, DBN1, CENPH, DEPDC1, UHRF1, STK33, PLEKHG4, ZIC5, LGALS2, FXYD2, SLC4A11, SRC, NMB, RASGEF1A, ZNF296, SLC1A5, MELK, EZH2, FANCD2, LHFPL3, TTK, CHEK1, BMP7, CENPF, MPP3, A4GNT, DUSP9, EPPK1, MAGED4B, ATAD5, GPC3, RNF24, MYO1A, SULT1C2, CACNG4, PDX1, C1QL4, AP1G2, CDCA8, FAM241B, PGC, TYRO3, CCNE1, SALL4, TESMIN, CKAP2L, PBK, TEX19, TEDC2, KCTD17, CLEC2L, TPX2, CIP2A, OCA2, KIF14, ZWINT, KCNH3, DLX4, TMED3, KIF18B, DMKN, KIF15, TFAP2A, TIPE3, PGAP4, LYPD1, ECT2, SIX2, EPS8L1, PDCD1, SOX4, ERCC6L, POU2AF3, ELOVL7, AP1M2, CDX2, NALF2, MELTF, RAD51AP1, MYEF2, FAM3B, CHAF1B, SGO1, NFE2L3, GAGE12D, CDC45, MTBP, ANXA13, E2F2, TLDC2, DMBX1, C12orf75, EXO1, UPK3A, AFP, S100P, RECQL4, GAGE1, ESYT3, SKA1, SP8, ARID3A, DTL, MSI1, KIF2C, IKBKE, CENPA, BEX2, PDGFRL, PTPN20, FZD7, CENPM, DLX6, PITX1, RIBC2, MMP12, H1-4, G6PD, IL17D, ARHGEF39, SLC39A4, CTNND2, AGR2, PHF19, TONSL, E2F7, BUB1B, FIGNL2, TNNC1, BMF, UBE2C, ARNT2, XRCC2, E2F1, B4GALNT2, ZNF682, CENPI, EIF5A2, PRR11, LMNB1, RHOF, RNFT2, ZNF28, NUF2, RUMY2, ROBO1, KIFC1, ARHGAP11B, SH3BP1, HID1, IL12A, GNG4, CLGN, STK39, PLEKHB1, EGFL6, LINGO1, RIPPLY3, IGF2BP2, KIF11, DZIP1L, RUMY1, C1orf116, ILDR1, UBE2T, EME1, GTSE1, SLC44A3, SLC30A3, ANLN, ASPM, CDCA3, NRCAM, DEPDC1B, AURKB, ZNF285, PPFIA4, TRIM17, PARPBP, PEG3, NEK2, KREMEN2, RRM2, IGSF1, CDCA5, PKMYT1, SLC38A1, VAT1L, PKM, FLVCR1, CBX2, CDKN3, CCNE2, STOX1, CCNF, LHFPL4, SLC7A11, PTTG1, IGDCC3, MDK, LRRC1, CAMKV, MTFR2, BCL2L14, C5orf34, RUMY4, TRIM31, CERS1, DLK2, EGLN3, SMPDL3B, ZNF93, FANCI, BPIFA1, PAK6, HPDL, GAGE2D, CYP2W1, P3H4, ASIC1, REEP2, CDK1, WDHD1, NDC80, NTS, PSMC3IP, RAD54L, TTYH1, MMP11, FBXO43, TICRR, FXYD3, CA9, B4GALNT4, PAFAH1B3, SIX4, HOMER1, MYBL2, RASAL1, ANKS6, TNNT1, HMGA1, CDCA7, TCF19, CCDC138, DLGAP5, SMC1B, NEIL3, LRP8, PYCR1, PCLAF, TROAP, CKMT1A, ANO9, CEP55, FER1L6, BLM, TET1, CENPE, DKK4, FZD9, HOXD4, CCNB1, FRAS1, SAPCD2, GINS1, RACGAP1, CDC6, FAM24B, FLNC, SYT8, KISS1R, IGF2BP1, RFC4, MCM10, SGO2, BCAS1, CDC25C, FOXQ1, SLC7A1, MISP, PAPLN, ORC6, INAVA, PRKAA2, CHST10, RASSF9, WDR76, PLK1, MAGEA4, NCAPH, TTLL4, POLE2, OVOL2, PAGE1, CYP19A1, HASPIN, UBD, DNER, GDF1, ASRGL1, TOP2A, DKK1, NEURL3, MBOAT4

Column: oncotarget-08-34534-s008.xlsx-STAD-Symbol
Caption: **Supplementary Tables 10**
Genes (1357): ZBED2, FDCSP, FGF2, TIAM1, COL8A2, BHLHE22, NPAS3, PCDHGA12, MS4A6A, HLA-DPA1, PCDH9, STAC, TLR9, CD48, STAT4, RIMBP3, COL4A3, CRHBP, DHH, TRPC1, FOXS1, ZNF793, ZDHHC15, SLC30A8, MDGA1, LTA, NIPAL4, CIDEA, KCNK12, TMEM132C, LILRA4, RNF150, CCDC69, SRPX, TMEM35A, RGS7BP, HTR2A, FRRS1L, DIXDC1, RHEX, APOD, FNBP1, AOC3, INSYN1, KLRD1, PLXNA4, MYL9, RANBP3L, TMEM130, TARP, SLITRK3, AOAH, TNFRSF17, KCTD12, SORCS1, GIMAP8, NUPR1, GRIA1, CADM3, PCED1B, FGF10, SLC47A1, FCER2, PTGFR, TMEM273, KCNN3, TNXB, PMP2, CNTN4, THSD7B, CASQ2, BEND4, KCNA2, PIK3R5, POMC, PLAC9, ECEL1, IDO1, KMO, POU3F1, LRCH2, BEND5, AIF1, GLP2R, PRUNE2, PYGO1, CCL4, NGF, TLR10, VXN, NDN, CD247, EMILIN1, GLIPR1, PNOC, FAS, PATL2, GYPC, NPR3, CMKLR1, NLGN1, CD1D, POU2AF1, CD72, SVEP1, WIPF1, RNF180, AKAP6, FOLR2, GLI3, TMOD1, PCDH11X, STAP1, HEYL, IL18BP, MEOX2, ABI3BP, IKZF1, ST6GAL2, CXCL9, CTSG, ADAMDEC1, RERGL, CYRIA, AGTR1, RIC3, HACD1, CD163, SHISA9, ZNF582, NRP2, LILRB2, JCHAIN, AGAP2, PRICKLE2, RTL5, SYNDIG1, HLA-DQB2, IGSF6, DOC2B, PDLIM3, SLA, AOX1, NXPH3, PCDH7, NFAM1, FAM20A, HTR7, SIGLEC9, PRF1, LAMA2, LILRB1, FOXP2, C14orf132, ABCD2, SLC2A4, SYPL2, IL22RA2, TIPE3, ABI3, OLFML1, ZEB2, HDC, TCL1A, IL31RA, SYT11, PLPPR4, ADCY5, KCNIP1, MS4A2, FYB1, GPX3, ABCA9, TNFSF8, SDS, FAM124A, GZMK, CD207, SV2B, COL14A1, RSPO1, CXCL12, CALHM6, ZEB1, WWTR1, CD22, VIT, GPR171, PARVG, TIFAB, FNDC5, C1QA, AP1S2, TMEM71, TICAM2, CLEC2B, HS3ST2, LEFTY2, FLNC, CHST11, CNRIP1, PILRA, TAGAP, MAPK10, FCGR1A, FNDC1, EBF1, MRAS, SLAMF8, DCLK1, OLFML2B, GBP5, CPZ, SCN4B, ADHFE1, DPYSL5, GPRASP1, DOCK8, CYSLTR1, RGS4, ITGB2, SRL, SERPINF1, GNB4, MMRN1, WNT9A, FLT3LG, IRF4, CCL22, SETBP1, SELPLG, MS4A4A, NCR3, TAC1, DSCAML1, SKIDA1, ZNF354C, PRIMA1, MAGEE1, CPXM2, MS4A1, FAM78A, RSPO2, SCML4, ADAM33, FMO1, IFNG, ARHGAP25, TTC24, DCN, PRKAR2B, IL2RA, SYNM, GIMAP5, ZNF667, BHMT2, LILRA2, CH25H, ITM2A, CRTAM, TLR7, LYL1, MPDZ, ARHGEF6, HSPB8, CLIP4, TMEM119, JAML, RNASE6, FCRL4, C11orf21, EXTL1, GATA3, SMOC2, AVPR2, MYH11, PDE3A, SIGLEC10, ANKRD44, FCGR3A, SLAMF7, HIC1, SHE, POPDC1, RGS9, VGLL3, UNC45B, CSF1R, DOK2, RGMA, SLIT2, SAMD3, CD86, TRIM9, SIGLEC14, CYP7B1, SCARA5, LEPR, FXYD6, GPM6A, NALCN, TMEM100, IL9R, FERMT2, CPB1, FCRLA, FBXL7, TSPAN32, GFPT2, FAM107A, FCMR, SYT15, CD4, CCL11, BMP3, LRFN5, EOMES, SSPN, FCN1, CLEC7A, BICC1, HTR2B, KCNB1, GPNMB, C3, NKX3-2, FGF7, KLHL4, CCKAR, TYROBP, TLR8, LRRC18, PLPP7, SYNPO2, IL33, GAPT, GFRA1, LRRC7, GZMH, GAP43, EPB41L3, CD96, KIAA1755, CDH19, GREM2, PDE4B, PRG4, ELOVL4, MXRA8, VAV1, XCR1, CD69, ST8SIA1, CILP, ANKRD65, GZMB, ZSCAN23, PHLDB2, PTPN5, DOCK2, CRYAB, MEIS1, ITGAL, STON1, ARHGAP9, PNMA8A, FAT3, CHRDL1, BARX1, CBX6, ADAMTSL3, IGFBP5, SERTM1, CRTAC1, VCAM1, PABPC4L, GIMAP4, CD1E, KCNK13, HLA-DRA, PKHD1L1, CLIP3, SYNE1, BIN2, MICU3, CCL18, PSD, LILRA1, NAP1L2, JAK3, PRKCB, LAX1, KIAA0408, VPREB3, ANK2, PRPH, NAP1L3, GBP4, NRXN1, ZCCHC24, PDZRN4, HPGDS, FCGR2A, RUNX1T1, A2M, SNAP25, SHISAL2A, SLC1A3, RBPMS2, ITK, SIT1, CHL1, EBF3, CD52, LY86, PDZD4, CORO1A, CFH, CXCL10, PCDHB7, GNGT2, HSD11B1, MKX, LRRN2, DPYSL3, SELL, BCHE, ARK2C, NEFM, FHL1, ROR2, ANKRD29, APOBEC3H, SOD3, PVRIG, ANOS1, ENOX1, ZNF454, NIBAN1, TIMP3, ARHGAP20, CCL21, LAPTM5, CCR8, MUSK, LIX1, PLEK, ISM1, MYOC, ERAP2, LSP1, JAM2, MATK, NEFH, S1PR4, SHISAL1, DPEP2, SLC15A3, PREX2, KCTD8, DGKB, YPEL4, JAKMIP2, CLDN5, PRKCQ, TSPAN2, PLAAT4, OTOA, RGS18, SNCG, STX11, MAP1B, ADH1A, PRND, CCDC80, SIGLEC1, LILRB4, NCAM2, KLF17, CRYBB1, SNAP91, TFPI2, DYNC1I1, ARRDC5, PIRT, DSEL, ZNF385B, LOC728392, PLD4, C1QC, FCGR2C, FCER1A, PDE1B, PYHIN1, CHODL, HTRA3, RAB39B, TNFAIP8, CLEC10A, CST7, ADAMTS8, KCND2, CHRD, MPEG1, ANKRD35, RGS13, ANGPTL1, GPR141, GZMM, PENK, PTPRCAP, POPDC2, ITGAM, NEXMIF, KLRK1, COL4A4, DPYS, FGF14, NKG7, AXL, NLRP3, LILRB3, S1PR3, HGF, GXYLT2, CD36, APOC2, CEACAM21, TMTC1, P2RY10, FAM13C, BMPER, ABCC9, TUB, ST8SIA4, ADRB2, CD27, CCR1, CHI3L2, SPARCL1, SAMD9L, PYGM, IFIT2, CFD, BCL2, C1R, GDF1, GMFG, PTPRQ, CD3D, TCF21, HCK, PPP2R2B, LAIR1, MYBPC2, ANKS1B, NNMT, TRAT1, P2RX2, FAM124B, ADD2, PPP1R16B, FIBIN, ADA2, SIX2, HCLS1, KCNA3, PLCB2, IL15, C1orf162, CTNNA3, CD33, PRRX1, RASGRP2, CCL19, GNG2, ISL1, PLCXD3, WSCD2, MAMDC2, CD209, ZNF831, VIP, SLC8A1, ABCA1, ADGRB3, FCRL6, FCRL3, KIF17, TENM2, EVI2A, CD3G, PDCD1, KCNS2, APOE, CD1C, LAT2, NEXN, CD28, OLFML3, NCF1, SIGLEC16, SLC24A4, LY96, DPYD, C3AR1, FAM180A, ECM2, LIX1L, TNFSF14, RBMS3, ALK, SNX20, MEF2C, TNNT3, FABP4, KCNMA1, ADAM23, GPR88, CDH11, CHRDL2, NCR1, PLCG2, CD2, AARD, LILRA6, C16orf89, MNDA, MAPT, ACAP1, VEGFD, RTL3, AHNAK2, TAFA4, FLNA, PLXNC1, PTGIS, CYS1, ST6GALNAC5, TBC1D10C, AR, CDK14, CALB1, FAXDC2, NMUR1, LAG3, IL2RB, ATP8B4, RAB33A, TMEM88, TCF23, CYBRD1, DLG2, CCN5, SYT4, VSTM4, TENM4, CD180, ITGAD, AFF3, ZBTB16, LMO3, KERA, SLC18A3, ASXL3, CLDN11, IL10, PDCD1LG2, IKZF3, ZNF80, ADRA1A, CNR1, KCNJ8, SCRG1, BTLA, ART4, SLC16A7, GPR82, LMOD1, LPXN, GGT5, LURAP1, EVC2, GDF6, KLRG1, NFASC, FCRL5, ITIH3, MYOCD, GAS7, JPH4, PNMA8B, LZTS1, SLC7A14, MAF, DAZL, TPSB2, CD40LG, NKAPL, MUSTN1, CMKLR2, FIGN, NTN3, MCC, RECK, RSPO3, NUDT11, CACNA2D1, CYTH4, CNR2, ARHGEF25, ABCA8, PRELP, AVPR1A, IGFN1, GSTM5, DTX1, FLRT2, THEMIS, PDE7B, NAV3, PTGDR, GREM1, CD6, OMD, PRDM8, ZNF135, EBI3, CLIC2, SMIM43, RERG, GGTA1, MFAP4, NRROS, CNTN1, FCRL1, ACTA2, COPZ2, KIRREL3, AKT3, PRAM1, IL12RB1, MS4A14, CCL5, TYRP1, DPT, FBLN2, GIMAP6, MOXD1, DTNA, SFMBT2, HLA-DQA2, PTPN7, EVI2B, MAP4K1, HCST, PRICKLE1, ADGRD1, CNGA3, NOVA1, BAALC, PCSK2, HSPB2, HAMP, CTSW, LGI1, P2RY13, STMN2, CALY, CD19, PLA1A, SCN7A, CCL14, FAM43B, NCKAP1L, HAVCR2, LHFPL6, BMX, PTGDS, APOBEC3G, SLC5A7, CCR5, FRZB, SNCA, TWIST2, TNFRSF13C, PALLD, KLHL6, BEND6, GUCY1B1, HVCN1, SGCA, OLR1, TCEAL2, TPO, SNRPN, CD300A, RIPOR2, INMT, SPIB, CXCR3, TCEAL5, IFI16, SCG2, CXCL13, CD226, ZNF382, KCNJ10, RAB9B, RGS2, HLA-DQB1, ACSS3, COL8A1, GAS1, SFRP4, XKR4, THSD7A, CCR4, GRAP2, MEOX1, PCDH10, PTGER3, PGR, CNN1, LCP1, DPP6, AIM2, KLF12, PCP4L1, EVC, LTB, LDB3, CXCR5, WNT2B, NCAM1, LRRC32, RORB, COLEC12, FCRL2, PEG3, ASPN, TFEC, JAKMIP1, MYO1F, MRGPRF, KIR2DL4, GLIPR2, AKAP12, PCDHGA2, CCDC8, CARMIL2, MAP6, CFP, SERPING1, SPART, PDE6G, HLA-DMB, FAM216B, APOL3, CSF3R, ASTN1, P2RY12, GPR34, SLAMF6, C1QTNF7, KCNMB1, GDF10, GALNT16, TLL1, NIBAN3, RADIL, FASLG, GDF5, SLITRK2, PDGFRL, LMO1, DCANP1, ECRG4, MZB1, F13A1, DNAJB5, CRLF1, BTK, CD53, TMC8, ZCCHC18, NHLRC4, GPIHBP1, CASS4, CEACAM4, ADAP2, SUSD5, CD79A, MS4A7, CLEC12A, TREM2, FPR3, PSTPIP1, CSDC2, GRPR, PTPN22, C16orf54, FBN1, FMNL1, ISLR2, PLA2G2D, SPOCK3, SLA2, MAL, PIK3CD, CSF2RB, GBP2, GIMAP1, CADM2, C1QTNF4, LIFR, CPA3, ARHGAP15, TENM3, RASSF8, MYOZ3, SOX10, HLA-DOB, SLIT3, ABCA6, CCR7, ZNF683, ZMAT1, GBP1, LRRC4C, NKX2-3, VSIG4, GPR65, FBLN5, TRIM22, CHRNA3, CYP1B1, PAX5, KLRC4, ARHGAP30, SUCNR1, PCOLCE2, SMYD1, LCK, SEZ6L, SFRP2, RNLS, NLRC3, MYLK, NRXN3, RGS1, PALM, ADRB3, CLEC9A, SFRP1, AMOTL1, FCGR2B, DZIP1, BEX4, FLI1, ZFHX4, NTRK3, ZNF804A, IL16, HLA-DOA, PIK3CG, MFAP5, C4A, CD79B, TAGLN, CD84, CAVIN2, CD163L1, MEI1, FGD2, RTP5, SIRPB2, TMEM156, CMA1, TBX21, CD300LG, RBP5, BAG2, PGM5, MRC1, RASGRP4, FAM181B, HOPX, MAB21L1, PPP1R1A, WDR17, TACR1, CD244, RASSF2, SLC9A9, PHYHD1, NR3C1, RASAL3, RBM24, CASQ1, LRRK2, CYSLTR2, MAB21L2, PDE1A, RGS22, ELAVL4, SSTR2, CR1, ANKRD55, CD300LF, IDO2, CPED1, KLRB1, ADAMTSL1, RYR2, TPSAB1, GPC6, GASK1A, PLN, HLA-DQA1, CNTLN, CIITA, MAP1LC3C, TMEM200B, SMPX, HSPB7, MYOT, CCR2, C1S, TIGIT, TLR6, SYT6, RFTN1, NRXN2, BASP1, SLAMF1, MDFIC, LST1, ZFP82, BMPR1B, NEGR1, ADAM22, SLITRK4, SYNC, IGF1, NUGGC, PARP15, NECAB1, KLHDC7B, FXYD1, DUSP26, CBFA2T3, EBF2, ACTN2, ADCYAP1, CLEC17A, FGL2, CHST8, GPR18, AGTR2, CD8B, CAV1, SPI1, GCSAML, TP63, CFL2, EGR2, CYTIP, GUCY1A1, FLT3, LGI2, SCIMP, TMEM52B, CXCR6, SRGN, WNT9B, ITGBL1, P2RY14, STON1-GTF2A1L, RYR3, CCN4, C1QB, ELOVL2, TRAF3IP3, SHISA3, KCNA5, P2RY8, PLP1, NGFR, PKNOX2, MAP1A, ZNF835, F8, ZFPM2, SLC37A2, ZNF471, TXLNB, IRAG1, KCNE4, L3MBTL4, OGN, FRMD6, DOCK10, ALPK2, NLGN3, MYO1G, HTRA4, EPHA6, JAM3, HSPB6, KLHL14, PCBP3, GPR174, ZNF677, UBASH3A, HAND2, NPTX1, GNAO1, NOS1, ESR1, USP51, EVL, ABCA3, PTPRZ1, S100B, SLITRK5, ITGA9, PRDM6, CD74, LY9, RBP7, THBS4, SIGLEC8, SIGLEC7, MPPED2, IFFO1, EFEMP1, KIR3DL1, TMEM47, ACTG2, SLFN12L, EDNRA, TIMD4, FABP3, LAMP5, TIPE2, CAMK4, HLA-DRB5, PAK3, C1orf54, GNLY, CX3CR1, TESPA1, ATP8B2, ARHGDIB, PTCHD1, PTCH2, NSG2, ASPA, CD200R1, TNN, LAYN, CPE, TSHR, ZIK1, ZNF423, CACNB2, CNTN2, SGCD, RIMS1, GFI1, GLI1, BRINP3, TNFSF13B, TACR2, CCL23, SASH3, LRP1B, ADCY2, SLC2A5, PLEKHO1, SIGLEC5, LINGO3, SSBP2, OPRL1, CD3E, MLNR, NRK, FILIP1, ZSCAN18, LRRC25, CST2, SAMSN1, CCL13, ADH1B, KCNQ5, WDFY4, TLR4, IQSEC3, SLC25A53, ALOX15B, DGKI, SELP, ENPP2, EPHA3, DACT3, DNAJC5B, KCNJ5, MGP, GAB3, SIGLEC11, KLRF1, CAVIN1, ZAP70, ARHGAP22, KCNA1, SSC5D, GRIK5, CD37, ADIPOQ, TNFRSF13B, CHRM2, ATP1A2, GRIK3, GBP6, BNC2, GPBAR1, FAP, MN1, TM6SF1, KCNA6, TMEM255A, RCSD1, IPCEF1, VAMP5, PRKD1, FREM1, TRARG1, CDO1, KCNK2, LIMS2, CELF2, POU2F2, CYBB, CD38, UCHL1, RELN, JPH2, NTNG1, DTHD1, HEPACAM, TMEM59L, ANGPTL7, PNCK, SPTBN4, TCEAL7, RHOH, DES, PABPC5, WAS, COL19A1, UNC80, CPEB1, FOXI2, VIPR2, GHR, STUM, CHRNA6, BLK, ACSM5, GIMAP7, HLA-DPB1, FCER1G, FBLN1, MSR1, SCN2B, CD8A, CARTPT, SIGLEC6, XCL2, CLMP, ZNF385D, FAXC, IRAG2, TLR1, APOC1, PLIN4, GPR155, HDAC9, SP140, SH2D1A, C19orf38, FMO2, CXCL11, RTN1, TNS1, GZMA, MAFB, PIK3R6, CDC26, P2RX7, SCN9A, SPON1, REEP2, C7, TGFB3, LILRB5, LTC4S, CR2, TASL, ACKR1, DDR2, SULF1, IL21R, COL10A1, DCX, ADORA3, NUDT10, KLRC3, L1TD1, EPHA4, FKBP5, KCNT2, TNC, PLXDC2, IL10RA, CDH23, REM1, METTL24, ASB2, PTPRC, MILR1, SIRPG, BOC, PODN, PPP1R12B, CALD1, IFI44L, PLA2G7, BACH2, MSRB3, ASB5, NHSL2, HMCN1, EPHA7, SPN, LCN10, GPR183, SPOCK1, PI16, DMGDH, CNKSR2, LGI4, ISLR, CD300C, FMN2, PCDHGB7

Column: oncotarget-08-34534-s008.xlsx-UCEC-Symbol
Caption: **Supplementary Tables 10**
Genes (1337): IQGAP3, NLRP7, KIF4B, CFAP20DC, SOWAHA, RGP1, CDKN1B, CILP2, CRTAC1, PEDS1-UBE2V1, BRME1, TNNI3, SLCO4A1, CNMD, TMEM108, SEMA6C, MAD2L1, DEK, RUMY4, RTN2, AARD, ADAM33, ACOT7, LGALS7B, OR2B6, FSD1, GRIK5, HOXC8, KCNH2, FLNC, GABRQ, FBXO27, PKP1, FAM184B, ZFP92, DNMT3B, GAB4, P2RY6, ZNF519, HOXA4, DLX4, IGLON5, TEX15, KLK5, RAB39B, RHOF, SPSB4, EPHB1, GAGE2E, LMO3, VGLL1, ITGB3, PLCXD1, GPC2, SCN4A, CYFIP2, PXDNL, GAGE2D, HTR3A, SLITRK2, COL9A3, ME1, B4GALNT1, ACOT6, S100A5, OCA2, GLP1R, DUSP15, RACGAP1, LDOC1, KCNG3, ALG11, PLIN2, PXDN, FLG, NR6A1, NTSR1, CTAG1B, SRSF12, MEOX1, GDF6, MTFR2, DLX3, NPTX2, SLCO4C1, RAPSN, AURKA, HOXA6, NLRP4, DMBX1, CPT1C, GCGR, HROB, NUF2, BMP2, CYS1, PAGE2B, PRELID3A, IGF2BP2, BEGAIN, PRKCI, SEZ6, CT55, MAP4K1, COX6A2, BEX1, CT45A2, SYNGR3, SRPX, INHBE, KIF2C, IGF2BP1, ZNF229, UNC13D, NCAPH, PGAM2, ZIC2, ARX, PCDH9, NEIL3, FOXI3, GAGE2C, RAB39A, CACNA1B, CDCA5, DLK2, KLHL23, KCNK9, NTN3, DPF1, SLC18A3, GABRA3, USP51, PNMA3, MDC1, XKR7, RTN4R, SMIM10L2B, EIF2AK2, ROBO3, COL8A1, CARD11, RDM1, SLC16A1, CRABP2, GRIN2B, SLIT1, HJURP, HBQ1, PALM, TMSB15B, LRP1B, PTPRN, FAM24B, EZHIP, MUC15, CELSR3, CEP55, SLC1A3, MCM10, OLFM2, RBP4, CENPE, RMI2, FKBP1B, CHRDL2, TTYH2, SYCP2L, COL22A1, ADCY5, EPHB6, UCHL1, WDR88, CDKN2A, UGT3A2, PRIM2, COL10A1, SLC12A5, ASTL, TMEM150B, CYP4F8, MEIOC, BARX1, PCDHGA1, PRPH, MAGEE1, SP8, SFMBT1, ZNF98, ELOVL2, SZT2, KCNK12, BRCA2, RBM11, WNK3, ALX1, HERC5, NPY, ADAMTS15, SOCS7, MAMSTR, FASN, CEND1, FAM222A, LGI2, CLCN4, HOXD1, SHOX2, WDR17, NYAP1, CT45A3, HIF3A, POLQ, CNR1, SYNDIG1, MT1M, PASD1, CT45A6, HTR2C, ATAD2, ARSI, GABRE, CLCN2, EYA4, HSF2BP, PSAT1, INSL3, MAGEA4, CLIP2, RGS9, MYOZ1, TEX19, BHMT, FXYD7, KCNJ16, NDRG1, HOXA3, APOE, IFIT1, ACHE, SKIDA1, GPLD1, TMEM63C, DPF3, KCNK2, VCX2, COL4A3, CLMB, SGO2, PIPOX, TUBB4A, SLITRK4, CKAP2, ERCC6L, PLPP4, LRP8, GRM4, SLC1A6, TONSL, DSC3, KIRREL1, DACH2, RGS9BP, ALOXE3, SOX11, TGIF2, GAGE10, DSEL, TRHDE, EMX1, THEMIS2, KIF11, CASQ1, SPDL1, ARHGAP29, GPR153, RFC4, CDC7, CHD5, ATP12A, WNT7A, ASPNAT, TM6SF2, ANKRD27, UNC5A, SOHLH1, FBXO2, HOXA7, CRIP3, ZNF492, B3GALT1, ADORA1, MS4A15, KHK, ALDH1L2, ART5, CSAG2, XAGE1B, MB21D2, ZDBF2, HOXC13, LRRC3, NR3C1, ATP11B, FBN2, S100A4, TSHR, NCS1, LDAH, KHDC1, PRIMA1, SALL4, FBXL16, C5orf46, DLGAP5, HAPLN4, CCIN, KIRREL2, PTTG1, LILRA3, PDE3B, SLC6A15, PLCD3, LRCH2, EGFL6, GPR19, ALPK2, COL26A1, CXCL10, RSPO3, EPSTI1, KCNIP3, ZNF716, GATA4, HFM1, BRIP1, ARHGDIG, FANCB, FAM133A, OVOL1, LMTK1, TAF4B, PPM1N, KCNQ2, CCNE1, ORC1, CHI3L1, SPEG, HTR6, SFTPB, ANLN, ADAMTSL4, CDCA8, MAJIN, CYP1A2, ZBTB8B, SLC6A13, HOXC6, IGSF1, FZD9, SCN2B, MAGEA9B, MGAT5B, PRDM11, STK26, CERS1, BNC2, GBP1, GAGE12J, DMRT1, NECAB2, PCDHA11, HOXA2, CYRIA, FOXM1, NLGN1, BRSK1, CCKBR, PKIA, FNDC5, STON1, CLDN6, PNOC, PPP2R2B, TANC2, MAGEH1, NR0B1, COL11A2, MKRN3, SGCE, LMO1, KCNT1, DGKK, PTGIS, GDPD2, C1QL4, DHCR24, TENM1, NUP155, ZYG11A, AMN, SLC17A7, SYT9, HOXA13, LHX9, ANOS1, RAC3, PNMA5, TUB, CDC25C, BSN, HOXA1, OIP5, NOVA1, ASS1, AURKB, DNAJC6, TRPV3, SLC8A2, SLC22A16, FSTL3, ZNF512B, SIX2, UST, STK32C, MAGEC1, ARHGAP33, WDHD1, DMRT2, HPCA, PCDH11Y, CDKN2C, ADCY9, VSIG10L, RNF213, CACNG4, PCDH15, ARC, MAG, PRKCG, SLC17A9, PLA2G2A, EN1, LIPG, TRIM71, ECT2, WNT3, OPRK1, WT1, CTCFL, SYT13, HPSE, E2F8, CYP2W1, MCCD1, TINCR, CPVL, LRRTM4, LHX1, MX1, DLK1, ODC1, GDPD5, TMPRSS6, TMSB15A, PLCXD3, CALB1, CNTFR, ATP2B2, HACD2, SLC16A10, DHRS2, GALNT8, FGF12, CMSS1, TNFRSF13C, OTX2, TMEM151A, UPK3B, RASL10B, SNCG, SLC6A17, GAGE2B, ASF1B, STAC, TCFL5, ARHGAP11A, MMP1, KRTAP2-2, GRAMD1B, CCNA2, MED12L, RADX, GINS1, PCK1, FXYD6, RAB42, MAP3K15, THRB, ANKRD33, FOXD1, P3H2, OAS1, GAGE12D, TMEM38B, MT1G, ZNF114, BEX2, SLC6A11, NDC80, NPHS1, CEBPA, FUT1, MELK, CENPA, CALCB, AK4, IRAK2, INS-IGF2, ZNF572, ITGA7, RSPO4, HOXA5, GAGE1, CLDN9, FAM131C, CKS1B, RYR1, GUCA1A, RRAGC, RHCG, GAS2L3, ISL2, LRRC14B, CRNN, CDKL5, GFAP, TDRD5, MCM2, PNPLA5, DPYSL5, RBFOX3, PTGS1, SH2D5, RPL39L, SDR16C5, JPH3, FOXE1, RPS6KA6, ADD2, POSTN, FOXD3, CABLES2, DLX2, LIX1, VCX, L1CAM, MYO7B, UBXN7, COL25A1, IMPG2, POU3F2, AGMO, PRRX2, MBOAT2, LGI3, BACH2, AKR1B1, AQP4, CCNB2, SIGLEC1, PHOX2A, CPNE4, GLDC, IL12RB2, ARL4C, DDC, PCSK1, MPP3, IKZF3, COL6A6, HPCAL4, MROH6, LVRN, ACTL8, CDK2, NCAM1, ZNF311, EVPLL, POU3F3, SPTBN4, MYORG, SKP2, MLF1, FOXN1, ZFP42, KCNQ4, RAD51, DNER, BEND4, KIF18A, IL24, FER1L5, CYP2F1, CMPK2, USP1, BSND, MATN4, MYC, NCCRP1, DOCK3, SSC4D, TICRR, TNNT1, SLC30A2, DCLK1, COL4A4, ASPM, PKMYT1, DES, LRRC7, PRIM1, TRIM54, GAGE2A, PEG10, NOS1, NCAPD2, ZPLD1, ZNF727, EFS, WTIP, TTK, SLC25A41, KLRG2, ZNF488, NR1I2, HPD, PBX3, HOXC5, CRYAB, CRABP1, TMEM82, CDC25B, FABP3, NCAN, AKAP12, XAGE2, VGF, DIPK1A, CIP2A, DDX25, PRR11, RIF1, ISM2, B3GNT3, RSAD2, IL1RN, E2F2, FIGNL2, AUNIP, RND2, SMTNL1, IRS2, SCRN1, CCK, SMIM10L2A, TMTC1, PRKDC, INCENP, CCL8, POU6F2, ICAM5, EXO1, MT1H, LAG3, KCNB2, NUPR2, SPAG5, PHOSPHO1, SKA1, COL8A2, ZNF257, MYT1, KIF5A, RARG, PNMA2, CDC25A, C1QTNF12, SLC6A9, NPR1, KIAA1549L, SLC39A5, CELF4, RASGEF1A, SPON1, RAD21, SCAND3, MAST1, MPV17L, PBK, OBSCN, TFRC, CXCL13, GABRG3, KIF14, AKAP5, TIMELESS, CDKL2, NACAD, LRRN1, XRCC2, CYP2S1, SLC19A3, CPNE8, FAAP24, FADS6, CLDN16, ABCG4, IL22RA1, MAGEA12, EXOC3L4, MEGF6, SH3GL2, EFNA2, MKI67, TMIE, IGFBP5, NPW, SNAP25, FBN3, TREML2, SLC7A10, UBE2S, ARHGAP11B, CBX6, ADAM11, TOX2, GINS4, SENP2, CDH18, C1QL1, FBXO5, SSTR3, CRB2, CAND2, PRSS1, LRFN1, CPS1, GPC5, HOGA1, MDGA1, AHNAK2, CSAG1, MYH7, HSPA4L, TMPRSS15, KIF4A, SH3BP1, NBPF6, COL23A1, GPR3, RRM2, CCNI2, MPP2, TIMP2, PAK3, APCDD1L, ZNF334, TCEAL5, LIN28A, GRID2, ESCO2, ST8SIA5, VSTM2B, NEURL1, TROAP, CHODL, FANCE, FGFR3, HPDL, PSRC1, TNMD, DCAF12L1, CYRIB, FGF11, PPFIA2, PPAT, PCDH10, IGDCC3, GPX3, IRF2BPL, CATSPERG, TRIP13, SGO1, UGT3A1, EPYC, ASXL3, ACOXL, SCG3, CYP26B1, CCN6, LRRN4, PDE6G, MYBL1, TBX1, MAP1LC3C, GFOD1, N4BP3, ATP1A3, CCDC150, NKAIN4, PVALB, FZD7, CXorf49B, ZIC5, STAT1, NKX6-1, FST, IFNL1, TP53TG3B, SCHIP1, ZFR2, SYT12, ESPNL, TKTL1, WASF1, KRT4, EPHB2, STX1B, MLLT11, FBXO17, CDH6, SUGCT, GPR173, PANX2, BRINP1, NEMP1, VWDE, CENPI, PLAG1, METRNL, CDR2L, MTBP, SLC6A12, RALYL, CBS, HIC2, ADGRL1, CEP72, ATP6V1B1, TNFAIP6, NXPH4, XKR6, CLDN19, FKBP5, MAFA, CUZD1, ITPRIPL1, RXFP4, TMEM38A, SCX, RNASEH1, SPHK1, ADRA2B, ZDHHC19, DENND2C, SNCB, BUB1, PRNP, MAGEA11, SRGAP1, SCML2, PCDH11X, TMEM121, ADRA1B, TRAIP, MYBL2, BMP7, MACROD2, TBX5, HAS1, PIMREG, VCX3B, THPO, TENM3, KLHL30, PPARGC1A, DMRT3, DHDH, WSCD1, TOP2A, MAGEA2, NECAB1, GPHA2, CSNK2A3, LGALS7, EXTL1, TBR1, BTBD17, PELI2, SLC2A1, HMMR, FCHO1, NUSAP1, CNGB1, CXCL9, MAP6D1, PRRT4, FLNA, PIK3CA, AGO2, CDK5R2, LRP2, SCUBE3, CLCNKB, CT45A5, ENHO, KCNS1, TMEM171, KCNG1, ELOVL6, OTOF, MCM4, WNT10A, TNIK, SCN2A, MTHFD2, UBE2C, KCNE2, HELZ2, WDR62, PCDHA12, GAGE4, BTBD19, BCAM, SIX3, MAPK4, NCAPG, FOLR3, IFI44L, FBLN2, ATAD5, RNF128, EIF3C, SACK1A, NTF4, TLX2, FTCD, CR2, NBPF4, POMK, CALHM3, IQSEC3, IGF2BP3, CATSPERT, SALL2, CKAP2L, GPR158, NXPH2, MYH6, CCNB1, ANKRD34B, CLDN1, C18orf54, RAX, MCM8, CNKSR2, VAX2, CENPO, BEND6, REEP2, TCF15, C20orf204, TCEAL2, ZFHX4, HDX, TPX2, MFSD2B, RASAL1, MYOD1, PADI3, RAD51AP1, GFPT2, H3C2, KCNT2, NUAK1, FABP7, ITM2C, HOXD13, SKA3, PSAPL1, BUB1B, KRTAP2-1, TLX3, STAC2, TYMS, TNNT3, ARL10, KRTAP2-4, RUNDC3A, PALM2AKAP2, LYPD6B, LBP, C11orf86, EPHA10, KIF1A, FRMD5, UPK1A, ESYT3, TRIM43, CD40, CCL11, CAD, SLC9A7, TSPEAR, ADCY8, KREMEN2, ITPKA, ESRRB, CCDC88A, GLS, DRP2, C5orf34, RBP2, PARD6B, MAP7D2, USH1G, BARX2, UNC13A, CACNA2D2, CLTCL1, KLK6, DIAPH3, UPK2, ANTXRL, OTOS, ZNF679, ELOVL4, PDCL2, PLAC1, IFIT3, HLTF, MAGEA3, RECQL4, DLGAP3, GPRC5B, GMPS, SLC2A4, SLC30A3, MGAT4A, KIF15, SORCS3, SACK1D, SLC36A4, RELT, SLC38A1, PIP4P2, HMGA1, FAM110B, NR0B2, CORO6, KIF20A, AVPR2, RNF182, PTPN13, TMEFF2, SUSD4, HOXC10, INHBC, PRC1, CDCA3, FGFR4, EPHX4, SMC1B, CHRNA5, NOL4, SLC22A17, CNGA2, KRT7, OTX1, JAKMIP2, RAD54L, CHEK1, DSCAML1, VCY, NDC1, ARMH4, RUMY2, GAGE12F, SPIRE1, NKX2-5, NDST3, CALB2, TULP1, KIFC1, PTX3, E2F1, SOX2, CSAG3, TMEM169, MEIOB, SLC38A3, SFRP2, SUSD3, CAVIN4, ELOVL3, EPHA6, CCL18, CT45A1, KCNQ5, DUSP26, FIGN, KLHL1, SCEL, LMX1B, DLL3, PRSS50, PRAP1, SMC4, NPFFR2, CCL7, GCK, ONECUT2, CCNF, HMGA2, KCNK3, ELFN2, ESPL1, NRIP3, COL9A1, EFNB3, CENPF, KCNV1, SOX12, MAGEL2, WNK1, SPC25, DOK5, ARHGAP36, EEF1A2, ALOX15B, RFX4, ADRA1D, ALDOC, TMEM266, MAGEC2, KLK8, LAMP3, RCOR2, HASPIN, SCN9A, TK1, NDRG4, DEPDC1, NRG3, TUBB6, RNF212, SSX2, HMX1, KIF23, GLIS2, BIRC7, STPG3, CCDC8, TRIM46, FGF21, TRIB3, FAM184A, NKX2-1, KIF5C, ADISSP, MELTF, FXYD2, SLN, TGM1, SCN8A, MAGEA6, PLK1, SNX32, TCF19, MAGEA10, TTBK1, SNX10, DTL, KIF3C, PIF1, GUCY2D, INA, LRRN2, ZNF695, POU2F3, GTSE1, SSX4, GRIN2C, SLCO3A1, PXDC1, YBX2, KCNJ4, TOPBP1, RTBDN, CSPG5, ARK2C, GAGE13, TBC1D31, CLEC2L, SLC14A2, TMEFF1, VASN, FAM107A, TGM7, PPP1R1A, ANKLE1, KLC3, SPOCD1, ADGRL2, RUMY1, DSCC1, SPOCK3, CAMKV, NKX2-8, BARD1, APLP1, SLC38A4, FANCD2, TSPAN2, GALNT14, RTL1, NKAIN1, GPRIN2, CLSPN, ALK, NT5DC2, PDE6B, ASPHD1, CRYAA, GAL, CHST13, KCNJ3, MAP7D3, CELF5, ATP6V1G2, DEPDC1B, FBXO41, LINGO2, CRHR1, PCSK1N, PAGE2, SPC24, NMU, GAGE8, PCDH20, CDKN3, PLEKHG4, ACP7, SYN1, SGCG, GTF2A1L, APOA1, GRID2IP, MYOZ3, EPHA8, SIX1, BIRC5, NTNG1, RNF168, CDC45, TDRD12, IL11, KIF18B, PCDH8, RIC3, NPTXR, KLK7, AP3B2, SHISA9, PCDHGB1, KLF8, MYBPHL, CYP4F3, VCX3A, SST, CDC20, MAGEA1, EPOP, MX2, GAL3ST3, WSCD2, RBL1, NCAPG2, SGSM1, GDF1, PITX3, TAFA3, OASL, KCNJ12, PRELID2, SELENOV, TACC3, PIP5KL1, COMP, ARHGAP28, PCOLCE2, SYNDIG1L, HENMT1, DTNA, CA2, NTS, LZTS1, DUSP9, TRO, LIPC, DAGLA, GNB3, ANKRD2, S100A1, RIMS3, MAL, EPB41L1, HOXC9, CALCA, GRB7, SNAI1, MIOX, OR56A3, KNL1, NR5A1, ABCA3, CDCA2, SLC8A1, EPPK1, SV2A, CNTNAP5, UTS2R, SNTA1, RSRC1, GAS1, ELOVL7
